Paper: PMC10727950
Source: Rummagene, which extracts columns of genes from supplementary tables. Genes are given as human symbols even where the study used another organism, and not in the table's order.

Column: main.nxml--Immune_checkpoints
Caption: immune cells, are also related to CD27, CD28, CD80, OX40, and other immune checkpoints (**Table 1**)  Correlation between CHSTs and immune checkpoints (CD27, CD276, CD28, CD40, CD80, CD86, CXCL12, IL-6, TMEM173, OX40). *p <0.05, ** p <0.01, *** p <0.001CHST1CHST2CHST7CHST8CHST11CHST12CHST15
Genes (7): CHST8, CHST1, CHST15, CHST11, CHST7, CHST12, CHST2
